Gene lists read by software from the paper's tables and supplementary files (Rummagene). Names were converted to human gene symbols, whatever the organism studied; row order is not kept.

Genes (14): APOC1 CDKN2A E2F1 ECT2 MCM2 MMP9 MYBL2 PCNA PLOD2 RFC4 SKP2 TK1 TPX2 UBE2C
Column: CG-10-26.nxml--Signature_1
Caption: **2**  Overlap between HPV-Tumor Microarray AnalysisGenesKLK10KLK8CRABP2KLK11KLK13PRSS3SCELCDACPA4KLK7SULT2B1TGM3AREGCD5ECM1EIF5AEPS8L1FGFBP1GCNT2H2BFSHIST2H3PS2KIF1CLY6DMAOAPITX2PKP3S100PSERPINB4SLC24A3UGT1A6WNT4

Genes (28): APOC1 ATP13A3 BST2 CDKN2A DDIT4 E2F1 ECT2 IFI27 MCM2 MELK MMP1 MMP12 MMP9 MYBL2 NUP62 PCNA PLAT PLOD2 PSMB9 RFC4 SKP2 SYCP2 TFRC TK1 TPX2 TYK2 TYMS UBE2C
Column: CG-10-26.nxml--Signature_3

Genes (6): ACKR3 CDKN2C ITPKB SAXO6 SYCP2 SYNGR3
Column: CG-10-26.nxml--Signature_5

Genes (29): ACKR3 CDC7 CDKN2A CDKN2C CENPK DHFR DTL EZH2 IL17RB ITPKB KIF15 LIG1 LY75 MEI1 MEIS1 NR1D2 PIK3R3 PSIP1 SAXO6 SLF1 SLFN13 SMARCA2 SYCP2 SYNGR3 TAF7L TYMS USP1 WDR76 ZBTB18
Column: CG-10-26.nxml--Unnamed_6

Genes (26): CDC7 CDKN2A CDKN2C CENPF DHFR DTL E2F1 ECT2 EZH2 KIF15 LIG1 LY75 MCM2 MELK MYBL2 PCNA PSMB9 RFC4 SYCP2 SYNGR3 TK1 TPX2 TYK2 TYMS UBE2C USP1
Column: CG-10-26.nxml--Unnamed_8

Genes (31): AREG CD5 CDA CPA4 CRABP2 ECM1 EIF5A EPS8L1 FGFBP1 GCNT2 H2BC12L H3-7 KIF1C KLK10 KLK11 KLK13 KLK7 KLK8 LY6D MAOA PITX2 PKP3 PRSS3 S100P SCEL SERPINB4 SLC24A3 SULT2B1 TGM3 UGT1A6 WNT4
Column: CG-10-26.nxml--Unnamed_10

Paper: PMC2699838
